Gene lists read by software from the paper's tables and supplementary files (Rummagene). Names were converted to human gene symbols, whatever the organism studied; row order is not kept.

Genes (10): ABCG2 ANTXR1 CD24 CD44 CXCR4 ITGA6 ITGB1 ITGB3 PROCR PROM1
Column: ijms-23-05058.nxml--Phenotype

Paper: PMC9099719
